Paper: PMC4968883
Gene lists read by software from the paper's tables and supplementary files (Rummagene). Names were converted to human gene symbols, whatever the organism studied; row order is not kept.

Column: v1.xml-Table_III-Unnamed_0
Genes (10): ABHD8, ANKLE1, BTBD16, DDA1, HAUS8, MYO9B, NIBAN3, PGLS, TACC2, ZFYVE26
